Paper: PMC8160658
Gene lists read by software from the paper's tables and supplementary files (Rummagene). Names were converted to human gene symbols, whatever the organism studied; row order is not kept.

Column: ijms-22-05398.nxml--Protein_Human
Caption: including class I, II, and IV HDACs and the NAD+-dependent class III SIRT enzymes (**Table 1**)  HDAC classificationHDAC1HDAC2HDAC3HDAC8HDAC4HDAC5HDAC7HDAC9HDAC6HDAC10HDAC11SIRT1SIRT2SIRT3SIRT4SIRT5SIRT6SIRT7
Genes (18): HDAC1 HDAC10 HDAC11 HDAC2 HDAC3 HDAC4 HDAC5 HDAC6 HDAC7 HDAC8 HDAC9 SIRT1 SIRT2 SIRT3 SIRT4 SIRT5 SIRT6 SIRT7
